Paper: PMC3855664
Source: Rummagene, which extracts columns of genes from supplementary tables. Genes are given as human symbols even where the study used another organism, and not in the table's order.

Column: v1.xml-Table_1-Unnamed_1
Genes (13): CCL5, CRHR2, DRD2, EPHB2, ERBB2, GRIN2B, HIF1A, ITGAM, MC4R, P2RY6, PATJ, SCN2A, VEGFA

Column: v1.xml-Table_2-Gene
Genes (5): ACE2, APP, MPDZ, PTGS1, SCN1A
